Paper: PMC10878080
Source: Rummagene, which extracts columns of genes from supplementary tables. Genes are given as human symbols even where the study used another organism, and not in the table's order.

Column: v1.xml-Table_2-Unnamed_1
Genes (19): IL7, MAPT, IL12B, CXCL10, VAMP1, C3, IL6, SYP, TTR, CFH, CPLX2, STX1A, SEPTIN5, SNAP25, IL15, CPLX1, CCL2, VEGFA, A2M

Column: v1.xml-Table_3-Symbol
Genes (18): GABRA2, ATP6V1A, RGS4, YWHAZ, SYT1, DEPP1, S100A9, MKNK2, APOLD1, GABRA1, GADD45B, MAFF, PREPL, SLCO4A1, CEBPD, SNAP25, S100A8, NTRK2

Column: v1.xml-Table_4-Symbol
Genes (15): CEBPB, SLC14A1, CD59, APOLD1, SLCO4A1, SRGN, EPAS1, PECAM1, VWF, ADAMTS1, CEBPD, ICAM2, IFITM2, MKNK2, CLDN5
